Paper: PMC5068883
Source: Rummagene, which extracts columns of genes from supplementary tables. Genes are given as human symbols even where the study used another organism, and not in the table's order.

Column: tp2015210a.nxml--Gene_symbol
Caption: which were identified on the array were confirmed as being differentially methylated (Figure 1, **Table 2**)  Pyrosequencing results for 5 genes (13 CpG sites) that showed differential methylation between groups in the arrayQPRTSLC7A5SLC1A2APOL1NPBWR1
Genes (5): APOL1, NPBWR1, QPRT, SLC1A2, SLC7A5
